Gene lists read by software from the paper's tables and supplementary files (Rummagene). Names were converted to human gene symbols, whatever the organism studied; row order is not kept.

Genes (5): DRD1, DRD3, DRD2, DRD4, DRD5
Column: v1.xml-Table_I-Expressed_gene

Paper: PMC2637390
